Paper: PMC8166706
Gene lists read by software from the paper's tables and supplementary files (Rummagene). Names were converted to human gene symbols, whatever the organism studied; row order is not kept.

Column: 12015_2020_Article_10104.nxml--Antigen
Caption: they were cultured with or without ascitic samples or RPMI (as control), and incubated for**1**  Monoclonal antibodies used in flow cytometryCD14CD16CD206CD3CD45CD56CD73CD90
Genes (6): MRC1, CD14, PTPRC, NT5E, THY1, NCAM1
